Paper: PMC11667291
Gene lists read by software from the paper's tables and supplementary files (Rummagene). Names were converted to human gene symbols, whatever the organism studied; row order is not kept.

Column: eh4c00088_si_001.pdf-0-Name
Genes (31): IL18, IFNL1, IL20, IL27, IL33, IL37, IL25, CXCL8, IL26, IL10, IL3, IL32, IL21, IL5, IL7, IL1A, IL24, IL6, IL19, IL16, IL17A, TXLNA, IL31, IL15, IL13, IL22, IL2, IL4, IL9, IL11, IL34
